Source: Rummagene, which extracts columns of genes from supplementary tables. Genes are given as human symbols even where the study used another organism, and not in the table's order.

Genes (8): HAVCR1, ESM1, CCL2, PRL, CX3CL1, IL18, THBS1, VEGFA
Column: sfae050.nxml-Table_2-Abbreviation

Paper: PMC10959071
